Paper: PMC8451503
Source: Rummagene, which extracts columns of genes from supplementary tables. Genes are given as human symbols even where the study used another organism, and not in the table's order.

Column: v1.xml-Table_1-Gene
Genes (7): ADGRG4 XKR7 PICALM CDH5 OR5AC2 FSCB DDX41
